Paper: PMC9111014
Source: Rummagene, which extracts columns of genes from supplementary tables. Genes are given as human symbols even where the study used another organism, and not in the table's order.

Column: fimmu-13-893929.nxml--Cytokines-D1_D3
Caption: HDL-POVPC level with these cytokines at Day 1 and Day 3 after septic onset (**Table 4**)  Correlation analysis between the level of POVPC in HDL and cytokinesrsCD40LG-CSFGRO-aIFN-aIFN-rIL-1aIL-1betaIL-1RAIL-2IL-4IL-5IL-6IL-7IL-8IL-9IL-10IL-13IL-15IL-17AIL-17EIL-17FIL-18IL-22IL-27IP-10MCP-1MCP-3M-CSFMDCMIGMIP-1aMIP-1bPDGFAAPDGFBBRANTESTGF-aTNF-aTNF-b
Genes (20): CCL2 CCL5 CCL7 CXCL10 CXCL9 IL10 IL13 IL15 IL17A IL17F IL18 IL2 IL22 IL27 IL4 IL5 IL6 IL7 IL9 TNF
